Gene lists read by software from the paper's tables and supplementary files (Rummagene). Names were converted to human gene symbols, whatever the organism studied; row order is not kept.

Genes (6): FASN, SREBF1, PPIA, IL6, CRP, ACTB
Column: bsr-43-bsr20230114.nxml--Gene_encoded_protein

Paper: PMC10619197
